Paper: PMC6989120
Gene lists read by software from the paper's tables and supplementary files (Rummagene). Names were converted to human gene symbols, whatever the organism studied; row order is not kept.

Column: elife-53404-supp1.xlsx-timeseries_vs_protein-Unnamed_0
Caption: corresponding protein expression changes in FlipinTrex-293 cells in response to YAP5SA expression (Figure 4A, **Supplementary file 1**)  Table with protein and mRNA changes
Genes (1858): AACS, AARS2, ABCB7, ABCD1, ABCE1, ABHD13, ABHD16B, ABHD3, ABL1, ABRACL, ACACA, ACCS, ACER2, ACR, ACRBP, ACSL1, ACTBL2, ACTL6A, ACTN1, ACTN4, ACTR6, ACYP2, ADAMTS18, ADAMTS9, ADAMTSL5, ADGRG6, ADGRV1, ADPRS, ADSS1, AFG2B, AGPS, AGTPBP1, AGXT2, AHR, AJM1, AJUBA, AK2, AKAP11, AKAP3, AKIP1, AKNA, AKR1B1, ALDH3B1, ALDH6A1, ALDOC, ALG2, ALKAL2, ALKBH8, ALOXE3, ALS2, ALX1, AMBN, AMHR2, AMMECR1, AMOTL2, ANAPC11, ANAPC4, ANGEL2, ANKLE2, ANKMY2, ANKRD1, ANKRD10, ANKRD30BL, ANKRD40, ANKRD52, ANKRD7, ANO6, ANOS1, ANXA1, ANXA11, ANXA2, ANXA3, AP3B1, AP3M2, AP4E1, APC, APCDD1, APH1B, APLF, APOO, APPBP2, ARB2A, AREL1, ARF1, ARF3, ARF4, ARFGEF1, ARG2, ARHGAP18, ARHGAP21, ARHGAP29, ARHGAP30, ARHGAP40, ARHGEF6, ARID2, ARL14EP, ARL15, ARL2BP, ARL4A, ARL6IP6, ARL8B, ARPP19, ARRDC4, ARX, ASH1L, ASPNAT, ATAD1, ATE1, ATG16L2, ATP10A, ATP11B, ATP1B2, ATP2A3, ATP5F1A, ATP5F1D, ATP5MC2, ATP5MC3, ATP6AP2, ATP6V1A, ATP9A, ATPAF1, ATR, ATXN10, ATXN3L, ATXN7L2, AURKA, AURKB, AZU1, B3GALNT2, B3GALT5, B3GLCT, B4GALNT4, BAG3, BAP1, BBS10, BCAS2, BCL6, BECN1, BEX3, BHLHE40, BHLHE41, BICRA, BLOC1S3, BLOC1S6, BMP4, BMPR1A, BOLA1, BOLA3, BPNT2, BRD3OS, BRMS1, BRMS1L, BRWD3, BSPRY, BST2, BTF3, BTNL9, BUB1, BUD23, BZW1, C11orf96, C12orf43, C12orf60, C16orf46, C19orf38, C1D, C1GALT1C1, C1orf122, C1orf174, C1orf35, C21orf58, C21orf91, C4orf46, C5orf15, C5orf22, C6orf141, C9orf50, C9orf72, C9orf78, CAB39, CABLES1, CACHD1, CALD1, CAMK2B, CAMK2N1, CAMKK1, CAND1, CAP2, CAPN15, CAPZA1, CAPZA2, CAPZB, CASC3, CASTOR2, CBFA2T3, CBFB, CBLL1, CBR4, CCDC107, CCDC120, CCDC124, CCDC137, CCDC167, CCDC40, CCDC50, CCDC59, CCDC71L, CCDC8, CCDC92, CCL2, CCN1, CCN2, CCNB1IP1, CCNC, CCNG1, CCT2, CCT4, CCZ1B, CD44, CD47, CD82, CDADC1, CDAN1, CDC14B, CDC27, CDC42SE2, CDC45, CDC50A, CDH12, CDH3, CDK1, CDK20, CDK4, CDK6, CDKN1A, CDKN1B, CDKN3, CDT1, CEP104, CEP126, CEP170, CEP170B, CEP192, CFAP52, CFAP53, CFAP91, CFAP97, CFDP1, CHCHD10, CHD9, CHM, CHMP1A, CHRNA4, CHST1, CHUK, CIAO2A, CIB2, CILK1, CIRSR, CITED2, CKB, CKMT1A, CLASP2, CLDN1, CLDN4, CLIC4, CLINT1, CLK3, CLTA, CLTB, CLTC, CLU, CMC1, CMIP, CNEP1R1, CNGA2, CNN2, CNN3, CNNM4, CNOT11, CNOT3, CNOT8, CNTN1, CNTN2, CNTNAP3B, CNTROB, COA1, COA6, COASY, COG3, COG5, COL12A1, COL13A1, COL15A1, COL1A1, COL4A2, COL5A3, COL9A2, COMT, COP1, COPA, COPS4, COPS5, COPS7A, COPS8, COX5A, COX7A2L, COX7B, COX8A, COXFA4, CPA4, CPD, CPEB2, CPOX, CPSF2, CPSF3, CPSF6, CPTP, CRACR2B, CRHR1, CRK, CRY1, CSE1L, CSGALNACT2, CSNK1A1, CSNK1D, CSNK1E, CSNK2A3, CSRP1, CSRP2, CTBS, CTNNA1, CTSL, CTTN, CTTNBP2, CTU1, CUL5, CXADR, CXCL6, CXCR4, CYLD, CYP2D6, CYP4V2, CYP51A1, CYP7B1, CYRIB, DAB1, DARS1, DAXX, DAZAP2, DBI, DCHS2, DCK, DCP2, DCPH1, DCUN1D1, DCUN1D5, DDHD2, DDIT4, DDIT4L, DDT, DDX1, DDX47, DEF8, DENND2C, DENND5B, DENND6A, DEPDC1, DEPDC1B, DERL1, DFFA, DFFB, DGCR6L, DHODH, DHRS3, DHRS9, DHX29, DHX36, DHX40, DICER1, DIP2B, DIPK2A, DISP1, DLGAP4, DMAC1, DMAP1, DMD, DNAAF2, DNAI3, DNAI7, DNAJA1, DNAJC1, DNAJC15, DNAJC22, DNAJC4, DNAL1, DOCK9, DPCD, DPF1, DPF2, DPH2, DPH5, DPM3, DPP8, DPY19L2, DPY19L3, DSN1, DTD1, DTWD2, DTX4, DTYMK, DUS3L, DUSP1, DUSP9, DVL1, DYNC2H1, DYNLRB1, DYRK3, DYSF, E2F5, E2F6, EAPP, EBF2, EBP, ECT2, EDF1, EFEMP1, EFNA1, EFNA2, EFNA3, EFNB1, EFR3B, EFTUD2, EGFLAM, EGLN1, EGLN3, EGR1, EGR2, EHBP1L1, EI24, EID1, EID2B, EIF1AX, EIF2B2, EIF3I, EIF3J, EIF4G2, EIF5A2, ELFN1, ELMOD1, ELOVL4, ELOVL7, ELP2, EMB, EMC6, EMILIN1, EMILIN2, EN1, ENAH, ENO1, ENPP4, ENTPD2, ENTPD6, ENTR1, EPB41L2, EPB41L5, EPCAM, EPDR1, EPHA10, EPHX4, EPOR, ERBIN, ERC1, ERG28, ERI3, ERLEC1, ERP29, ERP44, ETFB, ETS1, ETV7, EVI5, EVL, EXOC5, EXOSC1, EXOSC7, EXPH5, EYA1, EYA3, F2RL1, FAABTP, FAAH2, FABP5, FAM107B, FAM117A, FAM133B, FAM162A, FAM163A, FAM171A2, FAM174A, FAM174C, FAM199X, FAM222B, FAM32A, FAM3C, FAM43B, FAM53C, FAM78A, FAM86B1, FAM8A1, FAM91A1, FAM9B, FANCB, FANCC, FARSA, FASN, FASTKD3, FBLL1, FBXL5, FBXO38, FBXW11, FBXW5, FBXW7, FDX1, FEN1, FERRY3, FGF22, FGFR1, FGFR1OP2, FGFRL1, FHIP2A, FHIP2B, FILIP1, FIP1L1, FKBP4, FKTN, FLAD1, FLI1, FLT3LG, FN1, FN3K, FNDC4, FOSL1, FOXA2, FOXB1, FOXI3, FOXN4, FOXO3, FOXP4, FOXQ1, FOXRED1, FPGS, FRAT2, FRG1, FRS2, FSTL3, FTCDNL1, FTH1, FUNDC2, FXYD1, FXYD5, GABARAPL2, GABPA, GADD45G, GALC, GALK1, GALNT12, GALNT6, GALNT7, GAR1, GARIN5A, GATA4, GATD1, GCH1, GCLC, GCNT2, GCSH, GDAP1L1, GDE1, GDPD1, GEM, GEMIN5, GFM1, GFRA2, GGH, GHR, GID8, GIGYF1, GJB2, GK5, GLIS2, GLIS3, GLMP, GLRX2, GLRX3, GLUD2, GMFB, GNAL, GNAQ, GNB2, GNB4, GNG11, GNG12, GNGT1, GNL3L, GNPDA1, GNS, GOLGA2, GOLM2, GPALPP1, GPAT4, GPATCH4, GPKOW, GPN1, GPR160, GPRIN3, GPX8, GRAPL, GRM4, GSS, GSTM3, GTF2B, GTF2H5, GUCY1B1, GUSB, H2AC21, H2AC25, H2AZ2, H4C3, HACD1, HACE1, HACL1, HAPSTR1, HARBI1, HAS2, HAT1, HAUS1, HAUS4, HCFC1, HDGFL2, HDIP1, HEATR1, HELZ, HELZ2, HES4, HES7, HESX1, HFM1, HIGD1A, HINT1, HINT3, HIP1, HK2, HLA-C, HLA-DOB, HLTF, HMGA1, HMGB1, HMGCR, HMGN3, HMOX1, HNRNPD, HNRNPUL1, HOGA1, HOMEZ, HOOK3, HOXC12, HOXD13, HPCAL1, HRH3, HS6ST2, HSCB, HSD11B2, HSD17B10, HSD17B7, HSD17B8, HSF2, HSPA13, HSPA1B, HSPB8, HSPH1, IBTK, ID2, IDI1, IFFO1, IFIT5, IFITM3, IFNGR1, IFT25, IFT52, IFT57, IFT81, IGDCC3, IGF2BP2, IGIP, IL10RA, IL15, IL27RA, IL6R, IMPACT, INAFM1, INCA1, INF2, ING1, ING2, INPP1, INPP5D, INSIG1, INTS13, INTS2, IPMK, IPO13, IPO8, IQGAP3, IRF1, IRF2BP2, IRF2BPL, IRS1, IRS4, ITFG1, ITGA2, ITGA6, ITGAV, ITGB8, ITIH4, ITM2A, ITPR1, JAKMIP1, JMY, JUN, KANK2, KAT8, KBTBD8, KCNA2, KCNA3, KCND1, KCNG3, KCNH4, KCNIP2, KCNK9, KCNQ2, KCNS3, KCTD1, KCTD10, KCTD6, KDM3A, KDM4D, KDM6B, KEAP1, KHSRP, KIAA0930, KIAA1191, KICS2, KIF16B, KIF18A, KIF1A, KIF1C, KIF3A, KIF3C, KITLG, KLC2, KLF10, KLF9, KLHDC3, KLHL11, KLHL13, KLHL25, KLHL41, KLRG1, KNL1, KPNA2, KPNA4, KPTN, KRAS, KRI1, KRT10, KRT19, KRT80, LACTB, LACTB2, LAMP1, LANCL1, LAP3, LARP4, LARS1, LCMT2, LDB1, LEMD2, LGALS3, LGI4, LHFPL4, LHX1, LIAS, LIFR, LIMS1, LIN28B, LIN37, LIN7C, LIPH, LIX1L, LMAN1, LMAN2, LMF1, LMNA, LMNB1, LMO4, LNPEP, LNPK, LOX, LPCAT2, LPGAT1, LRBA, LRCH2, LRIF1, LRP1, LRPPRC, LRR1, LRRFIP2, LRRK2, LSR, LTBP4, LTK, LTN1, LY6E, LYPD1, LYPLA1, LYRM7, LYSMD2, MACIR, MAD2L1, MAFB, MAGED2, MAGT1, MAL2, MANBAL, MANEA, MANSC1, MAOA, MAP2K2, MAP2K5, MAP3K2, MAP4K3, MAP4K4, MAP7D3, MAP9, MAPK1IP1L, MAPK8IP2, MAPRE3, MAPT, MAST3, MAT2B, MAX, MB21D2, MBTPS2, MCFD2, MCL1, MCOLN3, MCPH1, MCTS1, MCU, MDM4, ME1, MED26, MEIOC, MEMO1, MEPCE, METTL14, METTL15, METTL9, MEX3B, MFAP2, MFN1, MFSD1, MGARP, MICOS13, MICU2, MIDN, MIEN1, MIPEP, MITF, MKLN1, MLEC, MLX, MMAB, MMADHC, MMGT1, MORF4L1, MOSPD1, MPC1, MPPED1, MPZL1, MRE11, MRGBP, MRM1, MRPL13, MRPL17, MRPL2, MRPL32, MRPL40, MRPL41, MRPL47, MRPL54, MRPS17, MRPS28, MRS2, MSANTD4, MSMO1, MSRB2, MSX1, MTARC1, MTARC2, MTCH2, MTERF4, MTFP1, MTFR2, MTG2, MTHFD2, MTIF3, MTM1, MTMR6, MTO1, MTSS2, MTUS1, MTUS2, MUC1, MYBL1, MYCN, MYDGF, MYG1, MYL12A, MYL5, MYNN, MYO5B, MYOF, MYOM2, MYRF, N4BP2L1, NAB1, NAB2, NANS, NAP1L1, NAP1L4, NAPG, NATD1, NBEAL1, NBPF14, NBPF3, NCAM1, NCAPD3, NCAPG2, NCBP2, NCK2, NCKAP1, NDC1, NDOR1, NDRG1, NDRG4, NDST4, NDUFA12, NDUFA5, NDUFAF1, NDUFAF2, NDUFB5, NDUFB8, NDUFB9, NDUFC1, NDUFS1, NDUFS2, NDUFS4, NDUFS6, NDUFV1, NDUFV3, NECAB3, NECTIN2, NECTIN4, NELFA, NEU4, NEXN, NFIX, NFKB2, NFKBIA, NGFR, NGLY1, NHERF1, NHLH1, NIPSNAP1, NKAIN1, NKAP, NKRF, NKX2-5, NME3, NOG, NOL11, NOL4, NOL6, NOMO3, NOS2, NOSIP, NOTCH2, NOTCH3, NOTUM, NPAS3, NPAT, NPDC1, NPEPPS, NPM1, NPM3, NPTX2, NQO1, NQO2, NR4A3, NRARP, NRBF2, NRBP2, NRGN, NRN1, NRP1, NRXN3, NSMCE1, NSRP1, NSUN2, NT5C3B, NTAQ1, NTF3, NTF4, NTNG1, NUAK1, NUAK2, NUCB2, NUDC, NUDT21, NUDT22, NUDT4, NUMBL, NUP155, NUP160, NUP205, NUP37, NUP54, NXN, NXT2, OAZ2, OCIAD2, ODAD2, ODC1, ODF2, OLFM2, OPTN, OR5C1, OR6C6, ORC4, OSBPL10, OSBPL3, OSBPL8, OSTF1, OTUD6B, OXSR1, P4HA2, PABIR2, PAFAH1B3, PAMR1, PAOX, PAPOLA, PARD6B, PARG, PARK7, PARP16, PARP2, PARP3, PCED1B, PCGF5, PCID2, PCMT1, PCNP, PCNX3, PCNX4, PCOLCE2, PCSK1N, PDCD5, PDE10A, PDE1B, PDE3A, PDGFC, PDHX, PDLIM3, PDP1, PDXP, PEBP1, PELP1, PERP, PET100, PEX5, PFDN4, PFDN5, PFKFB3, PFKP, PFN1, PFN2, PGF, PGGHG, PGRMC1, PHACTR2, PHACTR4, PHF10, PHKB, PHYH, PHYHIPL, PI4K2A, PI4K2B, PIANP, PIGY, PIKFYVE, PITRM1, PJA2, PKD1L1, PKD1L2, PKIB, PLA2G7, PLAGL2, PLAT, PLAU, PLCB1, PLCD3, PLCL1, PLD6, PLEC, PLIN3, PLK4, PLPPR3, PLS3, PLSCR1, PLXNA1, PLXNA2, PLXNA4, PMAIP1, PMPCB, PMVK, PNLIPRP2, PNPLA8, POGLUT3, POLA2, POLD1, POLD3, POLR1B, POLR1D, POLR2D, POLR2I, POLR2J3, POLR2K, POLR3E, POLR3F, POLRMT, POMK, POMP, POP4, POP7, POT1, POU3F2, PPA1, PPA2, PPARG, PPIA, PPIE, PPIF, PPIL1, PPIL3, PPIL4, PPM1B, PPM1J, PPP1CB, PPP1R3E, PPP2R1A, PPP2R2D, PPP6C, PRDM16, PRDX3, PRDX4, PREB, PREX1, PRIM2, PRKAB2, PRKACA, PRKAR2B, PRKCE, PRKCSH, PRKD3, PRKN, PRMT2IP, PRMT5, PRMT9, PROM1, PRPSAP2, PRR22, PRRG4, PRSS16, PRXL2A, PSAP, PSAT1, PSCA, PSMA2, PSMB2, PSMB4, PSMC1, PSMC2, PSMD1, PSMD10, PSMD3, PSMD8, PSME2, PSME3IP1, PSME4, PSMF1, PSMG3, PSTK, PTCD3, PTGES3, PTGIS, PTMA, PTPN21, PTPN9, PTRHD1, PTS, PTTG1, PUM2, PURB, PUS7, PWWP2B, PXK, PYROXD2, QSER1, QTRT1, R3HCC1L, RAB11A, RAB12, RAB17, RAB5C, RABGGTA, RABGGTB, RAC2, RAD21, RAD23A, RAD50, RAD51AP1, RAD54B, RALGAPA1, RANBP17, RAP1GAP, RAPGEF3, RAPGEF6, RAPGEFL1, RASA1, RASAL2, RASL11A, RASSF9, RAVER2, RB1, RB1CC1, RBBP4, RBBP9, RBFA, RBL1, RBM10, RBM22, RBM3, RBM48, RBM8A, RBMS3, RBMX, RBX1, RC3H1, RCAN1, RCBTB1, RCHY1, RCN2, RDM1, RDX, REEP2, RELA, RELCH, RELT, REPIN1, RFC3, RFK, RFX5, RFXAP, RGCC, RGS16, RGS2, RGS9, RHBDF1, RHBDL1, RHOA, RHOV, RICTOR, RIDA, RINL, RIOK2, RIOK3, RIT1, RMDN2, RNASE4, RNASEH2B, RND2, RND3, RNF111, RNF13, RNF130, RNF138, RNF14, RNF145, RNF152, RNF182, RNF185, RNF26, RNF6, RNFT1, RNPEP, RNPS1, ROCK1, ROGDI, ROPN1L, ROR1, RPA2, RPA3, RPAP3, RPGR, RPL10, RPL10A, RPL12, RPL13A, RPL18A, RPL19, RPL21, RPL23, RPL26, RPL30, RPL31, RPL34, RPL35, RPL35A, RPL36, RPL37A, RPL41, RPL6, RPL9, RPLP0, RPLP2, RPP40, RPRD1B, RPRM, RPRML, RPS11, RPS12, RPS13, RPS14, RPS15, RPS2, RPS20, RPS21, RPS25, RPS26, RPS27L, RPS28, RPS29, RPS6KC1, RPS8, RPUSD2, RRBP1, RRM2B, RRN3, RRP36, RRS1, RSBN1L, RSL24D1, RSPH3, RSPRY1, RTN4, RTN4R, SACK1B, SACK1D, SALL3, SAMD1, SAMD12, SAMD13, SAMTOR, SAP25, SAP30L, SAR1A, SAR1B, SC5D, SCAI, SCAMP1, SCAMP3, SCARA3, SCARA5, SCIN, SCLT1, SCML1, SCOC, SCUBE1, SDAD1, SDC2, SDC3, SDHAF1, SDHAF3, SDHAF4, SDK2, SEC13, SEC14L1, SEC16A, SEC24A, SEC24B, SEC61A1, SEC61B, SEH1L, SELENOI, SELENOT, SEMA3G, SEMA6A, SENP2, SENP7, SEPHS2, SERINC1, SERPINB1, SERTM1, SET, SF3B1, SFPQ, SFT2D2, SFTPA2, SFXN4, SGO1, SGPL1, SH3BGRL, SH3BP2, SH3GLB1, SH3KBP1, SHC2, SHC4, SIKE1, SIVA1, SIX2, SKA2, SKAP2, SLAIN1, SLC16A13, SLC16A14, SLC18A2, SLC1A2, SLC25A12, SLC25A16, SLC25A20, SLC25A33, SLC25A34, SLC25A37, SLC25A4, SLC25A46, SLC26A2, SLC27A4, SLC2A4, SLC2A4RG, SLC30A3, SLC30A5, SLC35A5, SLC35D2, SLC35F1, SLC35F5, SLC35F6, SLC37A3, SLC38A1, SLC38A12, SLC39A10, SLC39A14, SLC39A8, SLC39A9, SLC66A3, SLC6A9, SLC71A2, SLC7A7, SLC7A8, SLC8A2, SLCO3A1, SLFN12, SLFN13, SMAD4, SMAD6, SMARCAD1, SMDT1, SMIM14, SMIM20, SMIM8, SMOC2, SMOX, SMU1, SMYD2, SNAP23, SNAPC1, SNCB, SNIP1, SNRNP25, SNRNP35, SNRNP40, SNRPC, SNRPD2, SNRPE, SNRPF, SNTB1, SNUPN, SNX16, SNX19, SNX25, SNX6, SOAT1, SOCS6, SOD1, SON, SORL1, SOS1, SOX1, SOX2, SOX9, SPA17, SPAST, SPC25, SPCS3, SPDL1, SPG7, SPIN4, SPOP, SPPL2A, SPRY4, SPTSSA, SRD5A1, SRGAP2B, SRGAP3, SRP9, SRPRA, SRSF1, SRSF2, SRSF3, SRXN1, SS18, SSNA1, SSX2IP, ST3GAL2, STARD7, STC1, STC2, STK10, STK17A, STK33, STK38L, STK39, STMN4, STOML2, STRN, STUB1, STX10, STX1B, STXBP3, SULT2A1, SUMO1, SUMO2, SUOX, SURF6, SUV39H2, SVEP1, SVIP, SWI5, SYBU, SYCP2, SYDE2, SYP, SYT15, SYT5, TACO1, TAGLN2, TAOK1, TAOK3, TATDN2, TBC1D12, TBC1D17, TBC1D5, TBL1XR1, TBL2, TCEA1, TCEA3, TCEAL1, TCEAL3, TCEAL4, TCF7, TCOF1, TCP1, TCP11L2, TCTN3, TDP1, TDP2, TEAD1, TECR, TGDS, TGFB1, TGFB3, TGFBR1, THAP5, THBS1, THEM6, THOC3, THOC7, THOP1, THYN1, TIMM10, TIMM17A, TIPARP, TIPE1, TIPRL, TK2, TKT, TLE5, TM2D1, TM7SF3, TMA16, TMED10, TMED5, TMED9, TMEM100, TMEM11, TMEM117, TMEM123, TMEM130, TMEM131, TMEM135, TMEM147, TMEM158, TMEM165, TMEM170B, TMEM178A, TMEM185B, TMEM187, TMEM230, TMEM243, TMEM248, TMEM258, TMEM33, TMEM37, TMEM38B, TMEM41B, TMEM42, TMEM44, TMEM50B, TMEM52, TMEM60, TMEM63B, TMEM64, TMEM65, TMEM67, TMEM70, TMEM74, TMEM74B, TMEM86A, TMEM87B, TMPO, TMPRSS5, TMSB10, TMSB4X, TMT1A, TMTC1, TMTC3, TNC, TNFAIP3, TNFRSF11A, TNNC1, TNPO1, TOM1, TOP3B, TOR1A, TOR3A, TPI1, TPM2, TPM3, TPM4, TPPP3, TPST2, TRANK1, TRAPPC1, TRIB3, TRIM21, TRIM8, TRIT1, TRMU, TROAP, TRPM6, TRPM7, TRUB1, TSC22D1, TSEN34, TSHZ2, TSPAN19, TSPAN6, TST, TTC14, TTC27, TTK, TUB, TUBA1A, TUBA1B, TUBA1C, TUBG2, TUFT1, TXNDC16, TXNIP, TYMS, TYSND1, U2AF1, UBA3, UBE2B, UBE2D1, UBE2D2, UBE2E3, UBE2G1, UBE2N, UBE3C, UBE3D, UBE4A, UBE4B, UBL5, UBQLN2, UBR3, UBR7, UBXN4, UBXN7, UCK2, UFM1, UGT2A1, UHMK1, UHRF1, ULK4, UMPS, UNC13B, UNC13D, UNC45B, UNC93B1, UPF3A, UPP1, UQCR10, UQCR11, UQCRB, URB2, URI1, USP11, USP14, USP20, USP24, USP34, USP43, USP5, USP7, VAMP2, VAMP3, VAV1, VGLL2, VGLL3, VIPR1, VMA21, VPS13D, VPS28, VSNL1, VSTM2B, WDR25, WDR35, WDR36, WDR81, WDR83OS, WEE1, WIPF3, WIPI2, WRNIP1, WTIP, XPO4, XRCC2, XRN2, XTBD1, YAE1, YAP1, YBX1, YBX3, YDJC, YEATS2, YKT6, YOD1, YPEL3, YPEL4, YWHAB, ZAP70, ZBED8L, ZBTB11, ZBTB12, ZBTB24, ZBTB33, ZBTB44, ZBTB7A, ZBTB7C, ZC2HC1C, ZC3H12C, ZC3H13, ZC3H7A, ZCCHC10, ZCCHC2, ZCCHC8, ZDHHC1, ZDHHC20, ZDHHC7, ZFAND2B, ZFHX2, ZFP30, ZFP36L1, ZFX, ZIC2, ZIK1, ZMPSTE24, ZMYND8, ZNF101, ZNF12, ZNF121, ZNF140, ZNF180, ZNF185, ZNF197, ZNF277, ZNF280C, ZNF335, ZNF343, ZNF358, ZNF410, ZNF425, ZNF428, ZNF440, ZNF460, ZNF469, ZNF471, ZNF48, ZNF487, ZNF529, ZNF567, ZNF572, ZNF580, ZNF593, ZNF639, ZNF678, ZNF689, ZNF700, ZNF768, ZNF777, ZNF846, ZNHIT6, ZNRF1, ZSWIM5, ZXDB, ZYG11B
